Source: Rummagene, which extracts columns of genes from supplementary tables. Genes are given as human symbols even where the study used another organism, and not in the table's order.

Genes (7): ACSL4, CCN2, FN1, GAPDH, GPX4, SLC7A11, SMAD2
Column: 12951_2024_Article_2830.nxml-Table_1-Unnamed_0

Paper: PMC11515248
